Paper: PMC13418504
Gene lists read by software from the paper's tables and supplementary files (Rummagene). Names were converted to human gene symbols, whatever the organism studied; row order is not kept.

Column: ADVS-9999-e76781-s001.docx-8-Compounds; ADVS-13-e76781-s001.docx-8-Compounds
Genes (5): BAG6, C6orf47, CLIC1, GPANK1, PRB3

Column: ADVS-9999-e76781-s001.docx-9-Compounds; ADVS-13-e76781-s001.docx-9-Compounds
Genes (6): BAG6, C6orf47, CLIC1, GPANK1, MSH5, PRB3
